Paper: PMC11276121
Source: Rummagene, which extracts columns of genes from supplementary tables. Genes are given as human symbols even where the study used another organism, and not in the table's order.

Column: genes-15-00920.nxml-Table_1-Gene_Affected
Genes (7): ADA, CD3D, DCLRE1C, IL2RG, NCOR2, NHEJ1, RAC2
